Source: Rummagene, which extracts columns of genes from supplementary tables. Genes are given as human symbols even where the study used another organism, and not in the table's order.

Genes (136): ANKRD12, APPL1, ARID4A, ARID4B, ARL13B, ATP11B, ATRX, AZI2, BCLAF1, BDP1, BIRC7, BOD1L1, CAPG, CAPN7, CASP8AP2, CCP110, CEP120, CEP135, CEP295, CEP44, CHD9, CRBN, CREB1, CWC22, DCP1A, DCUN1D1, DENND4A, DENND6A, DHX36, DLG1, ELF2, EPC2, EPM2AIP1, ERCC6L2, ESF1, FBXO11, FER, G2E3, GCC2, GNL3, GOLGA4, GPATCH2L, GPR143, ICE2, JMJD1C, KIAA1143, KIF2A, KRTAP19-1, LPP, LZTFL1, MIB1, MIS18BP1, MLANA, N4BP2, NEK4, NIPBL, NKTR, NMRK2, NR1D2, NR2C2, NUDT21, OCA2, PAEP, PBRM1, PDS5B, PHC3, PHF6, PIK3CA, PMEL, POLK, PPIG, PPP1R12A, PRKCI, PRP4K, PRPF40A, RAB11FIP2, REST, REV1, RIF1, RLF, RO60, ROCK1, ROCK2, S100A7, SCAF11, SENP7, SETD2, SLC45A2, SLC7A4, SLMAP, SMARCAD1, SMARCC1, SMC4, SOCS5, SP3, SP4, STAG1, STAG2, SYNJ2BP, TASOR, THOC2, TOP2B, TOPBP1, TPR, TRIP11, TSPAN10, TUT4, TYR, TYRP1, U2SURP, UBXN7, USP1, USP34, USP47, VGF, WDR48, WWC2, XRN1, ZBTB11, ZFC3H1, ZMYM4, ZNF136, ZNF148, ZNF260, ZNF292, ZNF41, ZNF507, ZNF510, ZNF518A, ZNF614, ZNF621, ZNF627, ZNF644, ZNF776, ZNF791, ZNF845
Column: aging-16-205894-s006.xlsx-Supplemetary_Table_5-Supplementary_Table_5_Different_expressed_genes_in_TCGA-SKCM_samples_by_SETD2_expression_level

Genes (136): ACAP2, ADAM17, ANKRD13C, APAF1, APC, ARHGAP5, ASH1L, ATF2, ATP13A3, BBS10, BLTP1, BPTF, BRWD3, CDKN2AIP, CEBPZ, CEP350, CLASP2, CMTM6, COMMD2, CTDSPL2, CUL3, CUL5, DBT, DCLRE1A, DCP2, DEK, DIS3, ETAA1, FBXL3, FBXO45, FRYL, FYTTD1, GABPA, GOLGB1, GPALPP1, GPATCH11, ICE1, IREB2, KIF15, KTN1, LATS1, LRRC40, LRRC58, LTN1, MAN1A2, MAP3K2, MBTD1, MED13, MIER1, MIER3, MTMR6, MTX3, NEK1, NEMF, NFAT5, NHLRC2, NOC3L, NUP160, NUP54, OSBPL11, OSBPL8, PCNP, PDS5A, PHIP, PIBF1, PIK3C2A, PPIL4, PPP4R3B, PRKAR2A, PUM2, QSER1, RAB33B, RAD18, RB1CC1, RBL2, RBM26, RC3H2, RFC1, RMI1, RSBN1L, RSPRY1, RSRC1, SACM1L, SASS6, SENP6, SETX, SF3B1, SGO2, SIRT1, SKIC3, SKIL, SLC4A7, SLK, SMAD5, SMARCA5, SMC2, SMC3, SMC5, SMCHD1, SNRNP48, SOCS4, SPAST, SPOPL, SREK1, SRFBP1, SUZ12, TAF1B, TAOK1, TBC1D23, TCF12, TRAPPC8, TRIM23, TRMT13, TRPM7, USP33, WAPL, ZBTB1, ZBTB26, ZBTB35, ZBTB6, ZFR, ZFX, ZMYM1, ZMYM2, ZNF12, ZNF146, ZNF184, ZNF397, ZNF45, ZNF638, ZNF639, ZNF655, ZNF721, ZNF770, ZNF92, ZYG11B
Column: aging-16-205894-s006.xlsx-Supplemetary_Table_5-Unnamed_3

Genes (136): AGL, AHCTF1, AKAP11, AKAP9, ARL14EP, ASPM, ATF1, ATOSA, BAZ1A, BBX, BIRC2, BLTP3B, BRCC3, BTAF1, CCAR1, CCDC186, CCDC88A, CCNT2, CDC40, CENPE, CENPQ, CEP162, CEP97, CFAP97, CHD1, CRYBG3, CSNK1G3, CUL4B, CWF19L2, DNAJC21, DNTTIP2, ERBIN, EVI5, EXOC5, FAM217B, GPBP1, HIPK3, HLTF, HNRNPH1, HOOK3, IQCB1, JMY, KIAA1586, KIF20B, KLHL20, KLHL8, LARP7, LEMD3, LIG4, LIN7C, LMBRD2, LYRM7, MANEA, MAP3K7, MAP4K5, MEF2A, MFAP3, MFN1, MORC3, MPHOSPH8, MPHOSPH9, N4BP2L2, NAA15, NEDD1, NKAPD1, NMD3, NOL8, NR3C1, NRIP1, NUCKS1, OTUD4, PAN3, PAXBP1, PHF14, PHF20L1, PHTF2, PIKFYVE, PKN2, PMS1, PNRC2, PPIP5K2, PPP1R2, PPP4R2, PRPF38B, PTAR1, PTPN11, PURA, QKI, RANBP2, RANBP6, RASA1, RFX7, RHOT1, RICTOR, RPAP3, RYK, SCRN3, SEC62, SIKE1, SLC25A36, SMC6, SNX13, SNX4, SPIN1, SRSF11, SSB, TAF2, TBL1XR1, TENT2, THAP5, TIA1, TMF1, TMTC3, TNKS2, TRIM44, UBXN4, USP16, USPL1, VEZF1, VPS13C, VPS36, XIAP, XPC, XPO1, XRN2, ZBTB41, ZBTB44, ZDHHC17, ZDHHC20, ZNF28, ZNF322, ZNF654, ZNF84, ZNHIT6, ZRANB2, ZZZ3
Column: aging-16-205894-s006.xlsx-Supplemetary_Table_5-Unnamed_6

Genes (135): ABCB10, ABCD3, ABCE1, ANKIB1, ARB2A, ARFIP1, ARL5B, ATP11C, BACH1, BLZF1, BTBD1, BTBD3, C5orf24, CAMSAP2, CAND1, CCDC91, CCNG2, CDC73, CDK19, CDK6, CEP170, CIP2A, CNST, CNTRL, CSNK1A1, CTTNBP2NL, DCAF16, DCK, DDX21, DENND4C, DICER1, DNAJB14, DR1, ECT2, EDEM3, EIF2AK2, EIF4G2, ELK3, ESCO1, FAM13B, FAM76B, FAM8A1, FBXL17, FCHO2, FERMT2, FMR1, FNDC3A, GMCL1, GORAB, IBTK, IL6ST, IPO5, ITCH, ITPRID2, KBTBD6, KDM7A, KIAA0232, KIF5B, KPNA3, KRR1, LANCL1, LIN9, LRRCC1, LUC7L3, MAP3K1, MAP4K4, MARCHF7, MBNL1, MNS1, MPHOSPH10, MTF2, MTMR12, MTR, MTREX, NAA16, NAB1, NUP58, OXR1, PANK3, PCM1, PDZD8, PHF3, PIK3R1, PJA2, POLR1F, PRKAA1, PSIP1, PTPRG, PURB, RAB3GAP2, RABEP1, RAD21, RASA2, RBAK, RIOK1, RNF138, RP2, RPS6KA3, RSF1, SACS, SAMD8, SCAMP1, SCYL2, SEC24B, SECISBP2L, SEPTIN10, SHLD2, SLU7, SMURF2, SNX6, SOS1, SPDL1, TAB2, TAF1A, TASOR2, TBC1D15, TFAM, THAP12, TLK1, TMED5, TMEM170B, TOPORS, TRAPPC13, TTC14, TYW3, UACA, UBA6, UTP23, VGLL4, WBP4, ZKSCAN8, ZMYM5, ZNF33A, ZNF354B, ZNF354C
Column: aging-16-205894-s006.xlsx-Supplemetary_Table_5-Unnamed_9

Genes (136): ADD3, AFF4, AKT3, AMD1, ANKRD50, ANO6, ARFGEF1, ARL6IP6, BLOC1S6, BMPR1A, C18orf54, C6orf120, CALD1, CCDC14, CD2AP, CD46, CHM, CHML, CHURC1, CKAP2, CLIC4, CNOT1, COG6, COPB1, COPS2, CSGALNACT2, CTNNAL1, CUL2, DENND11, DIXDC1, DMTF1, DNAJC2, DPY19L3, DPY19L4, EDEM1, EIF4A2, ELF1, ETNK1, EXTL2, FOXN2, FPGT, FRS2, GAB1, GFM2, GLS, GNB4, GOLIM4, GXYLT1, HAUS6, HEATR1, HS2ST1, HSPA13, IPO7, ITGAV, KDM1B, KIF18A, KLF12, KLHL24, KLHL5, LGR4, LPGAT1, LRP6, LYSMD3, MAPK6, MBNL2, MICU2, MINDY2, MOB1B, MOSMO, MSANTD4, MYSM1, NAPEPLD, NBN, NEDD4, NEK7, NOP58, NPAT, NRAS, NUDCD1, ODF2L, ODR4, OGT, OTUD6B, PAIP1, PAK1IP1, PCMTD2, PDCD10, PNISR, PNPLA8, PREPL, PRKAB2, PRPF39, PTPN12, RAB23, RAB8B, RAP2A, RB1, RBBP8, RCBTB1, RDX, RECQL, RESF1, RNF6, RPRD1A, SH3RF1, SINHCAF, SLC25A24, SLC25A46, SLC38A2, SLC39A10, SUCO, TAF9B, TANK, TAX1BP1, TMEM106B, TMEM123, TMEM167A, TMX3, TNPO1, TOP2A, TRUB1, TXNDC16, UBE2Q2, UBE4A, UBLCP1, UCHL5, UFL1, UFM1, USO1, WASHC4, YES1, ZNF197, ZNF25, ZNF302, ZNF441, ZNF468
Column: aging-16-205894-s006.xlsx-Supplemetary_Table_5-Unnamed_12

Genes (136): ACSL4, AMOTL1, ANKRD10, ARGLU1, ARHGAP12, ARRDC3, ASAP2, ASPH, ATAD2, ATM, ATP2B1, B4GALT6, BMI1, CCDC112, CCDC50, CCNA2, CDC42BPA, CDC50A, CDK14, CENPF, CEP70, CFAP126, CILK1, CNN3, CREBZF, DBF4, DDR2, DDX60, DEPDC1, DIAPH3, DLGAP5, DOCK11, DOCK4, DPY19L1, DST, EEA1, EEIG2, EIF1AX, EPB41L2, F2R, FAM111B, FNBP1L, FRMD6, GAS2L3, GLCE, GNG12, GNG2, GOLM2, GPR180, GULP1, HACD2, HDGFL3, HMMR, HOMER1, HSP90AA1, HYCC1, IGIP, IL17RD, ITGB1, KCTD12, KCTD3, KIF11, KIF14, KLF9, KLHL23, LBR, LIMS1, LYPLA1, MAD2L1, MAML2, MAML3, MBNL3, MEF2C, MEGF9, MEX3B, MOSPD2, MPDZ, MTDH, MZT1, NCAPG, NDFIP2, NECTIN3, NUF2, PCMTD1, PGAP1, PGM2, PGM2L1, PI4K2B, PKD2, PLS3, PM20D2, POGLUT3, PPFIBP1, PRELID3B, PRKACB, RAD51AP1, RASSF8, RBMS3, REV3L, RIN2, ROBO1, SAMD9, SC5D, SELENOF, SEPTIN11, SESN3, SETD7, SGCB, SGTB, SH3D19, SKAP2, SLC5A3, SLFN12, SMARCA1, SPATA6, SPRED1, SPRY2, SSX2IP, STAMBPL1, STIM2, STK38L, TAF4B, TBC1D4, TGDS, TGFBR2, TMPO, TWSG1, UTRN, WWTR1, YEATS4, ZBTB38, ZC3HAV1L, ZEB1, ZHX1, ZNF300, ZNF83
Column: aging-16-205894-s006.xlsx-Supplemetary_Table_5-Unnamed_15

Genes (135): ABCA8, AHR, AKAP12, AKAP6, ALCAM, ANGPT1, ANGPTL7, ANLN, ANXA1, ARHGAP42, ARHGEF6, ART3, C1QTNF3, CCDC80, CDH19, CDH2, CERS6, CHL1, CHRDL1, COL11A2, CREB5, CRISPLD1, CSGALNACT1, DCHS1, DLC1, DLX1, DPYD, EDN3, ELOVL2, ENAH, EPHA3, ERRFI1, ESM1, ETV1, FAR1, FBN1, FHL1, FLRT3, FMNL2, FREM1, FZD6, GAP43, GASK1B, GPR155, GPRIN3, HMCN1, HMGA2, ID4, IFI44, IFIH1, IGFBP5, IL13RA2, IL1RAP, ITGA1, ITGA2, ITGA4, ITGA6, ITGB3, ITGB8, JAM3, KAT2B, KHDRBS3, LAMA4, LAMB1, LGI4, LIFR, LIMCH1, LOX, LOXL3, LPAR1, LPAR6, MAGEA1, MAGEA10, MAGEA12, MAGEA3, MAGEA4, MAGEA6, MAGEC1, MAGEC2, MAP2, MEGF10, MEOX2, MEX3A, MMP16, MPZ, NELL1, NGFR, NID1, NLGN1, NLGN3, NXT2, OSMR, PCDH7, PDGFC, PEG10, PLOD2, PLSCR4, POSTN, PRKAR2B, PRKCA, PRRX1, PTN, PTPN13, PTPRZ1, RARB, RFTN2, RGS5, RHOBTB3, RIGI, RND3, SAMD9L, SATB1, SDC2, SEMA3A, SEMA3C, SERPINA5, SFRP1, SLC35F1, SLC40A1, SNTB1, SPARCL1, SPP1, SPRY4, STARD13, SV2A, SYT11, THBS2, THBS4, TMEM178B, TMEM47, TMX4, TNFRSF19, TRIM2, VCAN, ZCCHC24
Column: aging-16-205894-s006.xlsx-Supplemetary_Table_5-Unnamed_18

Paper: PMC11210245
